Paper: PMC12515968
Source: Rummagene, which extracts columns of genes from supplementary tables. Genes are given as human symbols even where the study used another organism, and not in the table's order.

Column: 41380_2025_3177_MOESM1_ESM.pdf-79-Gene
Genes (14): BRD2, CYC1, CYP19A1, EIF4A2, ESR1, ESR2, GAPDH, GNRHR, GPER1, KISS1, PGR, PSMC4, TBP, UBE2D2
